Paper: PMC5150648
Source: Rummagene, which extracts columns of genes from supplementary tables. Genes are given as human symbols even where the study used another organism, and not in the table's order.

Column: ncomms13616-s7.xlsx-Table_S6-Unnamed_1
Caption: Supplementary Data 6List of 630 genes bound by TUG1
Genes (207): ABCA5, ABCB1, ACADL, ACRV1, ACSL4, ACSM1, ACSM3, ACSS3, ACTRT1, ADAM29, ADAM9, ADAMTS18, ADAMTS19, ADAMTS6, ADH4, AFP, AGBL4, AGR3, AGTR2, AK5, AKR1C4, ALAS2, AMBN, ANG, ANKRD37, ANKS4B, ANO3, APBA2, APBB1IP, APCS, ARHGAP15, ARHGAP24, ARHGAP5, ARL14EP, ARMC3, ARPP21, ARRDC3, ASB11, ASB5, ASIC2, ASIC5, ASTN2, ATG4C, ATOH1, ATP10D, AZI2, BASP1, BDNF, BEND4, BEND5, BEX2, BLNK, BMP3, BMPR1B, BRCC3, BTBD16, BTBD3, BTK, BTLA, CCDC172, CCDC7, DPH6, GABRG1, GABRQ, GABRR3, GAS2, GAS7, GCG, GCNT1, GDF6, GIN1, GJB7, GK2, GLRA2, GP2, GPR101, GPR149, GPR160, GPR34, GPR82, GPRIN3, GRAMD1C, GRID2, GRPR, GSTCD, GUCY1A1, GUCY1B1, H1-7, HAPLN1, HAUS3, HCCS, HDAC4, HDX, HECW2, HEPH, HFM1, HMG20A, HMGB4, HOPX, HOXB3, HPGD, HSD17B2, HTN1, HTN3, HTR2A, HTR2C, IBSP, IGSF1, IGSF11, IKZF2, IL15, IL18R1, IL18RAP, INPP4B, INTS12, IQGAP2, IRS4, ISL1, ISM1, ITIH5, KCNA3, KCNIP4, KCNJ6, KCNMB2, KCNMB4, KCNS3, KDM3A, KIAA1549L, KLHL1, KLHL13, KLHL32, KLHL34, KLHL41, NSG2, OPRPN, PHTF2, PI15, PIK3CA, PIK3R1, PIK3R5, PITX2, PJA1, PKIB, PLA2G7, PLAGL1, PLEKHA5, PLEKHF2, PNPLA4, PPFIBP2, PPM1A, PPP1R1C, PPP1R36, PPP2R3A, PRDM2, PREX2, PRKAA2, PROSER2, PRRG1, PRSS50, PSD3, PTER, PTGER2, PUS3, PYHIN1, QTMAN, RAB37, RAB9B, RABGAP1L, RASEF, RASGEF1B, RBP2, RBP4, REG1A, REG3A, RFESD, RGS17, RIMS1, RIMS2, RIT2, RLIM, RLN2, RNASE4, RNF128, RNF180, RNF32, ROBO2, RPA4, RRH, RSL24D1, RXFP1, RYR2, RYR3, SAMD12, SATB1, SCML1, SCN5A, SCRG1, SDR42E1, SEC61A1, SEMA6D, SERPINA7, SERPINI2, SGCD, SGCG, SH2D4B, SH3GL3, SLF1

Column: ncomms13616-s7.xlsx-Table_S6-Unnamed_4
Caption: Supplementary Data 6List of 630 genes bound by TUG1
Genes (202): ADGB, ADGRL2, C1orf116, C1orf21, C1orf87, C2orf76, C4BPB, C4orf33, C8orf34, CA10, CA8, CABIN1, CALCRL, CASP1, CC2D2B, CCL23, CCNA1, CCNJ, CCNY, CCR3, CD1C, CD40LG, CD86, CDH18, CEP15, CFAP47, CHGB, CLCA1, CLCN3, CLCN5, CLCN6, CLDN17, CLDN8, CLEC14A, CMA1, CNTN1, CNTN5, COL24A1, COL6A5, COL8A1, COX11, COX18, CPED1, CPSF6, CPXCR1, CRCT1, CRHR2, CRISP3, CRYM, CSF2RB, CSMD3, CSN2, CTNNB1, CUL4B, CXCL13, CYP2C8, CYP7B1, CYSLTR1, DCN, DDI1, DGKB, KANSL1L, KLRG1, KRT12, KRT23, KRT33A, KRTAP11-1, KRTAP15-1, KRTAP17-1, KRTAP19-1, KRTAP4-4, KRTAP4-5, KY, L3MBTL3, L3MBTL4, LAMA2, LARGE1, LCE1D, LCE2C, LCP1, LDB2, LGALS13, LHFPL1, LPAR4, LRFN5, LRRC17, LRRC18, LRRK1, LUZP2, LY9, MACROD2, MAGEB10, MAGEB6, MAN1A1, MAP2K6, MAP9, MAPK10, MASP1, MBNL3, MCM10, MCTP2, MEGF10, MESD, MFAP5, MFN1, MIB1, MID2, MIPOL1, MMAA, MMP1, MPDZ, MRPS33, MRTFB, MS4A1, MS4A12, MSX2, MTM1, MTMR10, MTMR7, MTSS1, MTUS1, MUC7, MXD1, MXRA5, MYH10, MYPN, NAA11, NAA38, NBEA, NCALD, NDN, NDST3, NPAP1, PPP4R3C, SHISA3, SHOC2, SLAMF1, SLC16A6, SLC17A6, SLC24A3, SLC25A27, SLC25A46, SLC35D1, SLC38A11, SLC38A4, SLC5A7, SLC5A8, SLC6A14, SLCO1B3, SLCO4C1, SLFN12, SLFN13, SLIT3, SLITRK2, SLITRK4, SLITRK6, SMARCA2, SMARCA5, SMR3B, SNAP25, SNCAIP, SNURF, SORCS1, SOX6, SPACA1, SPANXN3, SPART, SPATA16, SPHKAP, SPICE1, SPIN3, SPRR2D, SPRY3, SPTLC1, SREK1, SST, SSTR1, SSTR4, SSUH2, ST18, STARD8, STAT4, STATH, STK31, SUCNR1, SULT1B1, SULT1E1, SV2C, SVOPL, SYCP2L, SYK, SYN2, SYT10, SYT4, TACR3, TAS2R13, TAS2R16, TAS2R20, TAS2R43, TBCEL, TBCK, TBX4

Column: ncomms13616-s7.xlsx-Table_S6-Unnamed_7
Caption: Supplementary Data 6List of 630 genes bound by TUG1
Genes (206): ABHD17B, BRINP3, CBLL2, CCSER1, CLXN, CRACR2A, DIS3L2, DISP1, DKK2, DMD, DMP1, DOCK3, DOP1A, DSC2, DSCAM, DSPP, ECHDC1, EDNRA, EFCAB6, EFHC2, EGFL6, EHBP1, ENOX2, EPCAM, EPHA6, EPHA7, ERG, ESD, ESRRG, ETS1, EXT2, EYA1, F13A1, FABP2, FAM124B, FAM133A, FAM20A, FAM47B, FAM78B, FAN1, FAP, FARS2, FBXO38, FBXW7, FCGBP, FCN2, FGF10, FGF16, FGF20, FGFR2, FGL1, FILIP1L, FLRT3, FMO4, FNDC3A, FOXI3, FOXP2, FPR3, FST, FSTL5, FUT9, FXR1, G2E3, GABPB1, GABRA2, GABRB3, MSS51, NDST4, NEB, NEDD1, NEK7, NET1, NEUROD6, NFYC, NGF, NHLH2, NIPBL, NKAIN3, NLGN4X, NOAZFP, NOX4, NOX5, NPY, NPY5R, NRG1, NRXN1, NRXN3, NTF3, NXPE1, ODF2L, OLAH, OMG, OPCML, OR10A2, OR10A4, OR10A5, OR10H3, OR13C4, OR1A2, OR1D2, OR1L3, OR2AG1, OR2AG2, OR2B6, OR2D2, OR2D3, OR4A15, OR4C3, OR4K1, OR51D1, OR56B1, OR5L2, OR6A2, OR6M1, OR6Y1, OTC, P2RY10, P2RY14, PABPC4L, PAGE5, PALM2AKAP2, PARVG, PCDH11X, PCDH11Y, PCDH18, PCDHA11, PCDHA9, PCDHB13, PCDHB16, PCDHB9, PCDHGA8, PCDHGB7, PCNX2, PDE11A, PDE4DIP, PDHA2, PDILT, PDZRN4, PF4V1, PGR, RO60, SACK1B, TC2N, TCERG1L, TDRD1, TENT5D, TES, TET2, TEX11, TEX13B, TIPE3, TMEFF2, TMEM132D, TMEM200A, TMEM218, TMEM38B, TMEM98, TMPRSS11B, TMPRSS15, TNFRSF11B, TNFSF11, TRDN, TRIM60, TRIML2, TRPA1, TRPM8, TRPS1, TTC29, TTF1, UBASH3B, UBE2D1, UBE2E2, UCHL3, UGT2A3, UGT2B7, UGT8, UMOD, UNC13C, UPF2, UPK1B, USP26, VAT1L, VCAN, VSIG4, VTI1A, WDR17, WDR49, WDR72, XKRX, YIPF5, YIPF7, ZC3H13, ZFP42, ZMAT4, ZNF215, ZNF229, ZNF366, ZNF385B, ZNF488, ZNF521, ZNF536, ZNF564, ZNF596, ZNF711, ZNF81, ZRANB1
